Source: Rummagene, which extracts columns of genes from supplementary tables. Genes are given as human symbols even where the study used another organism, and not in the table's order.

Genes (369): NDUFB10, PDHA1, NDUFA11, COX7C, ASPA, NAGS, SLC27A1, GPI, UQCRH, ATP5ME, GALM, CYC1, CRISP3, ABAT, GCK, MPC2, ACOT2, AUH, FBP2, ACOT4, NDUFA8, PGM2, ADH4, NDUFS4, NDUFS6, MDH1, ELOVL6, LDHA, ALDH9A1, ACOX3, GOT2, PPA1, COX5B, ACAA2, TMEM54, OLAH, SLC22A4, ADH6, PGK2, SLC25A4, ACYP1, ACADM, BCKDHA, ASPG, SLC27A5, SLC25A25, ACYP2, AKR1B15, ATP5F1D, CPS1, G6PC2, SLC22A9, UQCR11, KYAT1, ACLY, SLC25A12, LDHAL6A, CAT, SDHD, IDH2, IDH3B, ACADVL, HIBCH, CPT1C, ASPNAT, MDH1B, SLC25A1, SUCLA2, ACSL5, ALDH3B1, OGDH, DHTKD1, ACY3, COXFA4, MCAT, NDUFV2, SLC22A1, RDH14, NDUFV3, ECH1, COX6B1, ALDH1B1, ACOX2, NDUFB8, AKR1B10, ASNS, ECHS1, ALDOC, AKR1A1, GAPDH, ACSM1, AKR1C4, ACSS2, ATP5F1E, NDUFA5, SLC25A41, SLC27A2, PCCB, OXCT2, MMUT, NDUFA10, ACADSB, ASS1, LHPP, UQCRQ, SLC27A4, ACSL6, ENO1, PDHB, PTGR3, PFKM, RDH13, DECR2, PECR, GGACT, ATP5PF, ABCD3, SLC25A18, ALDH1A3, ATP5MK, SUCLG1, ACSBG2, NDUFS8, NDUFS3, SDHB, ELOVL4, TPI1, SLC25A24, SI, ALDH3A1, ELOVL1, ATP5PB, SDR42E1, NDUFAB1, UQCRC2, TAT, BCKDHB, UEVLD, RDH10, AKR1C1, ASRGL1, ACOT13, DHRS2, SLC25A23, HCN3, DBI, ATP5F1C, NDUFA1, ADHFE1, DBT, HSD17B11, BPGM, GSR, NDUFA6, DDO, ASL, OGDHL, LGSN, GAD2, CLYBL, GPD2, EHHADH, HK1, SLC25A22, TMEM91, HSD3B7, PRUNE1, DLD, ENO2, SLC25A13, COX7B, HK3, PFKL, ACOT1, UQCRFS1, HSD11B1L, HSD11B2, UQCRB, COX7A1, HSD17B10, NDUFC2, HSD17B14, SLC25A5, SLC25A6, MCCC1, ATP5F1B, IDH3G, CYP2E1, ATP5MJ, SLC25A52, PLPBP, HADHA, LDHAL6B, BDH2, HKDC1, DLAT, ADPGK, KIAA0319, ETFA, BCAT2, NDUFB1, ALDH4A1, LDHC, SLC25A20, SLC25A42, AOX1, ADH1A, PKLR, ALDOB, CPT1A, GLUD1, SLC25A11, HACL1, MPC1, MCEE, NDUFV1, ATP5MC3, ATP5MF, ACADL, NDUFA13, PGAM1, ADH5, NDUFB6, COX6A1, HIBADH, IVD, CPT1B, HADHB, AGXT2, NDUFB3, ELOVL5, ATP5MC1, COX4I2, NDUFS7, ACSL4, ACOT7, RDH12, COX4I1, FH, MDH2, ALDH3B2, SUCLG2, COX6B2, COX5A, CROT, ABCD1, G6PC1, ALDH6A1, ACADS, ECI1, SLC25A29, SDHA, COX7A2, HK2, CRCP, MCCC2, HAO2, ATP5MG, NDUFB7, NDUFB9, ALDH5A1, PFKP, SDR42E2, COX8A, PCCA, PGK1, ACO2, CS, LCAT, SLC27A6, GGCT, ATP5PO, PKM, ADH1C, ETFDH, ACOT11, GLS2, GLS, CFAP410, KYAT3, ATP5PD, ELOVL2, IREB2, NDUFS5, SDR16C5, HADH, CYP4F2, BCAT1, ACSL3, ACOX1, FBP1, UQCRC1, IDH3A, NIT2, KHK, LDHD, NDUFA9, GPT2, CTBP1, ALDOA, ATP5MC2, LDHB, GRHPR, IDO2, WWOX, ATP5F1A, ACSS3, MIA3, MECR, ADH1B, PGM5, GAD1, DLST, NDUFS1, HAO1, GPT, OXCT1, ABCD2, GLUL, ACAA1, AADAT, NDUFB11, NDUFB5, CPT2, UQCR10, PGM1, ADH7, ALDH3A2, MLYCD, ECI2, SLC27A3, NDUFA12, ALDH2, CRAT, HSD17B8, IDH1, NDUFB4, PDHX, NDUFA3, ACO1, COX6A2, ALDH7A1, ETFB, NDUFC1, ALOX12B, CYP4F3, HSD17B4, ACSL1, GLUD2, SDHC, GOT1, ENO3, CBR4, COX8C, SLC25A51, NDUFA2, HTATIP2, NDUFS2, NDUFB2, G6PC3, SLC25A10, DECR1, PPA2, COX6C, ACSS1, ALOXE3, ACOT8, SDR9C7, PHYH
Column: mmc2.xlsx-Heart_vs_kidney-ensembl_gene_id; mmc2.xlsx-Heart_vs_liver-ensembl_gene_id; mmc2.xlsx-Heart_vs_skeletal_muscle-ensembl_gene_id; mmc2.xlsx-Kidney_vs_liver-ensembl_gene_id; mmc2.xlsx-Kidney_vs_skeletal_muscle-ensembl_gene_id; and 1 more

Genes (382): ADH7, CFAP410, IDH3A, ACSL5, NDUFA8, PDHA1, ELOVL4, MT-ATP8, COX6C, HSD17B11, ELOVL6, UQCRC2, MDH1B, G6PC1, MDH1, ATP5F1B, NAGS, SDR16C5, ASRGL1, HCN3, FBP1, NDUFA1, ALDH3B1, GLS2, ACOT2, BCKDHA, MT-ND3, DLD, NIT2, NDUFB6, ACY3, RDH14, SLC27A4, MPC1, IDH3B, BPGM, COX5A, NDUFA3, OGDHL, GLUD2, SLC27A2, ATP5MF, BCAT2, ASPA, LCAT, SDHB, ADH6, BCKDHB, GRHPR, GALM, CLYBL, ETFDH, ACOT8, SDHD, ALOXE3, PFKM, SLC25A5, DECR1, BDH2, COX6B1, AUH, HSD17B10, IDH2, GOT2, ALDH5A1, ECHS1, SLC25A42, SLC25A22, NDUFC2, MDH2, SUCLG2, ASS1, ACSS1, ENO3, ACADS, SLC25A51, ATP5F1E, DHRS2, SLC25A18, ATP5MC1, ALDH9A1, PRUNE1, ELOVL5, COX7B, NDUFS1, SDHC, G6PC3, ALDH3B2, COX7A2, MT-CO1, COX4I2, GGCT, ADH1C, MPC2, PHYH, COXFA4, BCAT1, LDHAL6B, CTBP1, CPT1A, SLC22A9, LHPP, ATP5PO, NDUFV2, RDH12, GSR, ELOVL2, ALDH3A1, SDHA, ADH4, UQCR10, ATP5F1D, PFKP, MT-ND2, ACAA2, ATP5PB, ENO1, AADAT, NDUFB3, ACOT1, FH, COX7C, SUCLG1, ATP5MG, GOT1, NDUFB1, NDUFAB1, AKR1B15, CS, NDUFS4, CBR4, SLC25A13, COX6B2, CAT, ACOX2, NDUFA6, CPT1B, ACO2, HKDC1, NDUFS5, DLAT, LDHA, COX7A1, AGXT2, NDUFS7, CROT, COX4I1, CYP4F3, MT-ND4, NDUFA2, HIBADH, NDUFA5, LDHAL6A, ACSM1, SLC27A6, KIAA0319, MIA3, ADH1A, ACSS2, ASL, HTATIP2, LDHD, AKR1A1, SLC25A41, ECI2, ETFB, SI, OGDH, HSD3B7, NDUFS6, IDH1, SLC25A11, NDUFB9, ABCD2, CPT1C, NDUFS3, GPT2, SLC25A4, HSD17B14, GLS, GPT, UQCRH, IREB2, AKR1C1, ECI1, SLC25A52, ACOT11, ACOX1, ALDOA, IDH3G, HSD17B4, NDUFB8, EHHADH, MT-ND1, DBT, NDUFV1, HSD17B8, NDUFB11, ALDH1B1, ALDH2, MT-ND5, ACSL4, MT-CYB, CPT2, ATP5PD, SLC22A1, KYAT1, HSD11B2, CYP4F2, LGSN, ACSL3, NDUFA9, ACADM, AKR1B10, NDUFB10, ADH1B, HAO1, GPD2, ENO2, PCCB, PLPBP, NDUFB2, RDH13, ASNS, GAD2, PTGR3, ACLY, COX6A2, ATP5MJ, ELOVL1, CYP2E1, UQCRQ, PKM, HIBCH, TMEM91, WWOX, DECR2, ABCD3, PGK1, CRISP3, HADHB, TMEM54, SLC27A1, ACOT7, GAD1, NDUFS8, GPI, GLUD1, IVD, SLC25A24, SLC25A25, RDH10, DBI, NDUFS2, ACADVL, ASPG, MT-ND4L, DHTKD1, CRAT, MCCC2, SLC25A6, PGM5, UQCRC1, OXCT2, ALOX12B, MT-CO3, SUCLA2, PGM2, DLST, ALDH4A1, PCCA, CPS1, SLC25A20, COX8C, PDHX, CYC1, ECH1, ACYP1, ACYP2, ACOT13, ACSL1, LDHB, SLC22A4, NDUFA11, NDUFA13, ACSL6, TAT, SLC25A1, ACADSB, ATP5ME, SLC25A29, PDHB, GLUL, PGM1, MCAT, ACSS3, GCK, SLC25A23, MMUT, SDR42E2, AOX1, NDUFV3, ACOX3, ALDH3A2, MCEE, KYAT3, ATP5MK, NDUFA12, NDUFA10, AKR1C4, IDO2, SLC27A3, ACO1, PPA2, MLYCD, ACAA1, NDUFB4, COX8A, SDR42E1, GGACT, MECR, OLAH, LDHC, HADHA, SDR9C7, MT-ATP6, HK3, UQCRB, HK1, SLC25A10, PFKL, HAO2, KHK, HK2, ACOT4, PPA1, ABCD1, TPI1, ATP5MC2, ATP5F1A, NDUFB5, PGAM1, OXCT1, ACADL, ATP5MC3, MCCC1, MT-CO2, PGK2, COX5B, ALDH1A3, MT-ND6, FBP2, PKLR, ALDOB, ETFA, ASPNAT, G6PC2, ADH5, HADH, ADPGK, ALDH6A1, ABAT, HACL1, UQCRFS1, ATP5PF, NDUFC1, SLC27A5, NDUFB7, SLC25A12, ADHFE1, GAPDH, HSD11B1L, COX6A1, CRCP, UEVLD, ATP5F1C, PECR, ALDOC, ALDH7A1, UQCR11, DDO, ACSBG2
Column: mmc2.xlsx-Heart_vs_kidney-hgnc_symbol; mmc2.xlsx-Heart_vs_liver-hgnc_symbol; mmc2.xlsx-Heart_vs_skeletal_muscle-hgnc_symbol; mmc2.xlsx-Kidney_vs_liver-hgnc_symbol; mmc2.xlsx-Kidney_vs_skeletal_muscle-hgnc_symbol; and 1 more

Paper: PMC12580596
